Paper: PMC8812093
Gene lists read by software from the paper's tables and supplementary files (Rummagene). Names were converted to human gene symbols, whatever the organism studied; row order is not kept.

Column: main.nxml--Gene
Caption: PNPLA3, rs1260326 in GCKR, rs112875651 near TRIB1, rs58542926 in TM6SF2, and rs429358 in APOE (**Table 1**)  Five Independent Significant SNPs Associated With NAFLDGCKRTRIB1APOETM6SF2PNPLA3
Genes (5): APOE, GCKR, PNPLA3, TM6SF2, TRIB1
